Paper: PMC3172373
Source: Rummagene, which extracts columns of genes from supplementary tables. Genes are given as human symbols even where the study used another organism, and not in the table's order.

Column: v1.xml-Table_2-Gene
Genes (12): CYP2A6 PON1 GSTCD TXNRD2 CYP2C18 EPHX1 MTAP DHDH SULT2B1 SULT2A1 MPO CYP2C19
